Paper: PMC11439345
Source: Rummagene, which extracts columns of genes from supplementary tables. Genes are given as human symbols even where the study used another organism, and not in the table's order.

Column: jhc-11-1801.nxml-Table_1-CLDN_Subtype
Genes (7): CLDN1, CLDN12, CLDN7, CLDN10, CLDN11, CLDN3, CLDN2

Column: jhc-11-1801.nxml-Table_2-CLDN_Subtype
Genes (12): CLDN23, CLDN3, CLDN1, CLDN4, CLDN8, CLDN10, CLDN7, CLDN11, CLDN2, CLDN12, CLDN6, CLDN5
